Source: Rummagene, which extracts columns of genes from supplementary tables. Genes are given as human symbols even where the study used another organism, and not in the table's order.

Genes (1762): ABCA2, ABCC5, ABCC8, ABCF1, ABHD18, ABL2, ABT1, ACBD5, ACER2, ACTA2, ACTB, ACTG1, ACTR3, ACVR1B, ACVR1C, ACVR2B, ADAM12, ADAM9, ADAMTS1, ADAMTS12, ADAMTS5, ADAT1, ADCY9, ADIPOR2, ADNP, ADPGK, ADRB2, ADRM1, AEN, AFF4, AFTPH, AGAP1, AGO1, AGO3, AGO4, AHNAK, AK2, AKAP11, AKAP8, AKIRIN1, AKR1A1, ALAS1, ALDH1L2, ALDOA, ALG3, ALG8, ALOX5, AMD1, AMOT, ANAPC13, ANKFY1, ANKHD1-EIF4EBP3, ANKMY2, ANKRA2, ANKRD12, ANKRD13A, ANKRD46, ANKRD49, ANKRD52, ANKRD9, ANLN, ANO2, ANP32E, AP1B1, AP1M1, AP2A1, AP2S1, AP3M1, AP3S2, APAF1, APH1A, API5, AREL1, ARF1, ARF4, ARFGEF1, ARFGEF2, ARG2, ARHGAP1, ARHGAP18, ARHGAP23, ARHGAP28, ARHGDIA, ARHGEF2, ARHGEF40, ARHGEF7, ARID1A, ARID1B, ARID3A, ARID3B, ARID5B, ARIH1, ARIH2, ARK2C, ARL2BP, ARL4D, ARL5B, ARL8A, ARNT2, ARPC2, ARPP19, ASAP1, ASB13, ASB6, ASCC3, ASH1L, ASPH, ASTE1, ATF2, ATF4, ATF6B, ATG16L1, ATG9A, ATP11C, ATP13A3, ATP2A2, ATP2B1, ATP2C1, ATP5PO, ATP6V1B2, ATP6V1C1, ATP6V1F, ATP6V1G1, ATP7B, ATP8B1, ATP8B3, ATPAF1, ATXN1L, ATXN2L, ATXN7L3B, AURKA, AURKB, AVL9, B3GNT5, B4GALT3, B4GALT5, B4GALT6, BACH1, BAHD1, BAZ1B, BAZ2B, BBX, BCAP29, BCKDK, BCL2L1, BCL2L11, BCL9, BCL9L, BCOR, BDKRB2, BICC1, BIRC2, BIRC3, BIRC6, BLM, BLNK, BLOC1S1, BLOC1S4, BLTP3A, BLVRB, BMI1, BMP2, BMP4, BMP5, BMPR2, BPTF, BRAF, BRD1, BRD10, BRD3, BRD4, BRMS1L, BRWD1, BRWD3, BTAF1, BTBD7, BTG2, BTG3, BTN2A1, BTRC, BZW2, C1GALT1, C1orf21, C1orf226, C3orf38, C6orf120, C6orf136, C8orf58, C9orf40, CALD1, CALM1, CALM3, CALU, CAMK2D, CAMSAP1, CAP2, CAPRIN1, CASP3, CASP6, CASP8AP2, CBL, CBLL1, CBX2, CBX5, CCDC15, CCDC28B, CCDC50, CCDC51, CCDC71L, CCER2, CCL7, CCNA2, CCND1, CCND2, CCNE2, CCNF, CCNJ, CCR5, CCSER1, CCT8, CD164, CD200R1, CD46, CD74, CD80, CD83, CDC27, CDC34, CDCA4, CDCA8, CDH26, CDIN1, CDIP1, CDK12, CDK13, CDK16, CDK2, CDK4, CDK6, CDKN1A, CDKN2A, CDT1, CDV3, CELSR3, CEMIP, CEMIP2, CENPK, CEP120, CEP290, CEP44, CERCAM, CERS2, CFL2, CHAC1, CHD1, CHD5, CHD7, CHD9, CHKA, CHPF2, CHRND, CHST3, CHTF18, CHTF8, CHUK, CKAP2L, CKAP4, CLASP1, CLCF1, CLDN12, CLDND1, CLIC4, CLN6, CLN8, CLNS1A, CLUH, CMAS, CMKLR1, CNBP, CNIH1, CNKSR3, CNNM3, CNNM4, CNOT1, CNOT11, CNOT4, CNOT6, CNOT7, CNTRL, COA7, COIL, COL15A1, COL1A1, COL1A2, COL3A1, COL4A1, COL4A2, COL5A1, COPA, COPB2, COPG1, COPS6, COQ10B, COQ9, COX10, COX14, CPD, CPEB4, CPS1, CPSF7, CRAMP1, CREB3L2, CRK, CRKL, CRTAP, CRTC2, CRY2, CRYBG3, CS, CSDE1, CSNK2A1, CSRNP2, CTDP1, CTDSPL2, CTNNA1, CTPS1, CTPS2, CTSA, CTSC, CUL1, CUL2, CUX1, CXXC5, CYC1, CYP2R1, CYTH1, DARS2, DBNDD1, DCAF15, DCAF8, DCP2, DCPH1, DCUN1D2, DDHD1, DDOST, DDX17, DDX3X, DDX6, DEDD, DENND5A, DENR, DERL1, DHTKD1, DHX30, DHX33, DIABLO, DICER1, DIDO1, DIP2B, DIPK1B, DLAT, DLC1, DLGAP4, DMKN, DNA2, DNAAF9, DNAH1, DNAJA2, DNAJB11, DNAJC13, DNAJC27, DNASE1, DOCK7, DOLK, DONSON, DORIP1, DOT1L, DPF2, DPH2, DPH3, DPYSL5, DRG2, DROSHA, DSEL, DSG2, DSP, DST, DUSP1, DUSP10, DUSP16, DUSP18, DUSP2, DUSP22, DUSP3, DUSP4, DUSP5, DUSP6, DUSP7, DYNC1H1, DYNC1LI2, DYRK1B, DYRK2, DZIP1, E2F3, E2F4, E2F5, E2F6, ECHDC1, EDEM2, EDEM3, EDN1, EEA1, EEF1A1, EEF2, EFNA1, EFTUD2, EGLN2, EGR1, EHD4, EHMT1, EIF1, EIF1AD, EIF2A, EIF2AK1, EIF2AK4, EIF2S3, EIF3D, EIF3K, EIF4E2, EIF4EBP1, EIF4EBP2, EIF4ENIF1, EIF4G1, ELAVL4, ELF4, ELK4, ELL2, EMC1, EMC4, EML1, ENC1, ENO1, ENTREP3, EP400, EPB41, EPC1, EPHA4, EPHA7, ERC1, ERCC6, ERGIC2, ERGIC3, ERLIN1, ERO1A, ERRFI1, ESPL1, ESRP1, ETV3, EXD3, EXOC4, EZR, FAABTP, FADS3, FAM120A, FAM13A, FAM217B, FAM222B, FAM43A, FANCM, FAR1, FARP2, FAS, FASTKD4, FAT1, FAT3, FBL, FBN1, FBXL14, FBXL16, FBXL19, FBXL6, FBXO11, FBXO22, FBXO3, FBXO45, FBXO6, FBXO8, FBXW2, FBXW5, FCHO2, FGD6, FGFR1, FHDC1, FHIP1A, FHIP2A, FIGN, FKBP1A, FKTN, FLCN, FLII, FLNA, FLNC, FMC1-LUC7L2, FN1, FNBP4, FNDC3A, FNDC3B, FNIP2, FOSL1, FOXA1, FOXF2, FOXK1, FOXM1, FOXO1, FOXP1, FOXP2, FOXRED1, FRS2, FSTL1, FUCA1, FYRD1, FZD2, FZD3, G3BP1, G6PD, GALNT1, GALNT2, GAN, GAREM1, GARRE1, GATA6, GATAD2A, GATM, GBF1, GCNT2, GDE1, GDF11, GDI1, GEMIN4, GFM2, GFOD2, GGA2, GGA3, GIGYF1, GINS4, GIT2, GJC1, GLB1, GLI2, GLMN, GLO1, GLRX3, GLRX5, GLS, GMFB, GMNN, GNG5, GNS, GOLGA3, GOLGA4, GOLT1B, GORASP2, GPATCH8, GPCPD1, GPD2, GPHN, GPI, GPN2, GPR137C, GPR157, GPR45, GPR63, GPR75-ASB3, GPR85, GPRC5A, GPRIN3, GPSM2, GPX7, GRAMD1A, GREB1L, GRK2, GRK6, GRPEL1, GRPEL2, GSPT1, GSTO1, GTF2B, GTF3C2, GTPBP4, GXYLT1, H1-10, H2AX, H2AZ2, H2BC13, H4C4, HACD2, HAND1, HAPSTR1, HBP1, HCFC2, HDAC2, HDX, HEATR3, HECTD1, HELLS, HERC1, HIC2, HIF1AN, HIPK2, HIPK3, HIVEP2, HLA-DPA1, HMGA2, HMGB1, HMGCS1, HMGXB3, HMGXB4, HNRNPF, HNRNPL, HNRNPM, HNRNPU, HNRNPUL1, HOMER2, HOOK1, HOXA1, HOXA9, HOXC5, HOXC6, HOXC8, HOXD10, HOXD11, HPS3, HS6ST3, HSBP1L1, HSP90B1, HSPA14, HSPA8, HSPG2, HSPH1, HTT, HUWE1, IARS1, ICMT, ICOSLG, IDE, IDH2, IFI44L, IFITM10, IFNLR1, IFT122, IFT56, IGDCC3, IGDCC4, IGF1R, IGF2, IGF2BP1, IGF2BP2, IGF2BP3, IGSF3, IKZF2, IL13, IL6R, IMMT, IMP4, INF2, INIP, INPP5A, INPP5F, INPPL1, INSR, INTS6L, INTU, IPO4, IRF3, IRF4, IRGQ, IRS2, IST1, ITGAV, ITPR2, ITPRID2, ITSN2, JADE3, JAGN1, JAK1, JMJD1C, JMJD4, JMY, JPH3, JUNB, KANK3, KARS1, KAT2A, KAT5, KATNAL1, KAZN, KCNC4, KCNH2, KCNJ2, KCNN4, KCTD15, KCTD3, KCTD5, KDELR1, KDM2B, KDM3B, KDM5C, KDM6A, KDM6B, KHSRP, KIAA1549, KIAA1671, KIF2A, KIF5C, KIFAP3, KLF10, KLF11, KLHDC8B, KLHL12, KLHL42, KMT2B, KMT2D, KMT2E, KMT5B, KMT5C, KPNA2, KPNA5, KPNA6, KRAS, KREMEN1, LAMC1, LAMC3, LANCL1, LARP1, LASP1, LATS1, LBR, LCLAT1, LCOR, LDB1, LDB2, LEMD3, LEPROT, LEPROTL1, LGR4, LHFPL6, LHX1, LIMD1, LIN28B, LIN54, LIN7C, LIPH, LIPT2, LLGL1, LMBR1L, LMNA, LMNB1, LMO7, LNPK, LONP2, LPAR1, LPGAT1, LPIN1, LRBA, LRCH2, LRCH4, LRGUK, LRIG2, LRIG3, LRP1, LRRC20, LRRC41, LRRC42, LRRC47, LRRC59, LRRC8A, LTAP1, LUC7L, LUC7L2, LYL1, LYPD3, LYPLA2, LZTS3, MACC1, MACF1, MACIR, MACROH2A2, MAD2L1, MAGEB1, MAGI2, MAML3, MANEAL, MAP1A, MAP2K4, MAP3K1, MAP3K2, MAP3K7, MAP4K3, MAPK1, MAPK6, MAPK8, MAPKAP1, MAPRE1, MAPRE3, MARCKS, MARCKSL1, MARK2, MARK3, MARS2, MAST1, MAST4, MATN2, MAVS, MAZ, MBD4, MBNL2, MBOAT2, MBTPS2, MCAT, MCM3, MCM3AP, MCM6, MCRIP2, MDM2, MDM4, MEAF6, MEAK7, MED1, MED12, MED13, MED13L, MED14, MED19, MED21, MED28, MED6, MED8, MEF2D, MELTF, MEN1, MET, MFHAS1, MFSD12, MGA, MGAT4A, MGAT5, MIB1, MICAL2, MICU1, MID1, MIDN, MIEF1, MKI67, MKLN1, MLEC, MLH1, MLLT10, MLXIP, MMADHC, MOB1A, MOB1B, MOB3A, MOCS3, MON1B, MON2, MPHOSPH6, MPZL3, MRGBP, MRPL17, MRPL9, MRPS2, MRPS9, MSANTD2, MSH6, MSL2, MTCL1, MTCL2, MTDH, MTF2, MTMR12, MTMR14, MTMR6, MTMR9, MTR, MTRF1, MTUS1, MTUS2, MTX3, MUC16, MVK, MYC, MYCBP, MYCBP2, MYCN, MYH15, MYH9, MYLK3, MYO1E, MYO5B, MYO5C, MYO9A, MYO9B, MYOF, NAA20, NAA30, NADK, NAP1L1, NARF, NAV1, NBEAL2, NBPF1, NCAPD2, NCKAP5L, NCOA3, NCOA6, NCOR1, NCOR2, NDC1, NDOR1, NDRG3, NDST2, NDUFA3, NDUFV3, NECAB3, NEDD4L, NEK9, NEMP1, NEURL1, NFAT5, NFATC3, NFE2L1, NGRN, NHERF1, NHLRC3, NIBAN2, NIPA1, NIPA2, NLK, NME4, NMNAT1, NMT1, NNT, NOC3L, NOL4L, NOLC1, NOP10, NPAT, NPLOC4, NR2F2, NR4A1, NR4A2, NR6A1, NRARP, NRAS, NRBF2, NRBP1, NSRP1, NT5C2, NTPCR, NUAK1, NUFIP2, NUP153, NUP155, NUP160, NUP214, NUP43, NUP58, NUP62, NUP98, NWD1, NXF1, OGT, OMA1, ONECUT2, OR2AG1, ORC2, ORMDL2, OS9, OSBPL10, OSGEPL1, OTUD7B, OXA1L, OXSR1, P2RX4, P2RX5, P4HA2, PAAF1, PABIR1, PACS1, PAFAH1B1, PAFAH1B2, PAG1, PAGR1, PALD1, PAN3, PANK2, PAPOLA, PAPPA, PARD3, PARP1, PARS2, PATL1, PAX3, PBRM1, PBX1, PBX2, PBX3, PCDH18, PCDHAC2, PCGF3, PCM1, PCNX2, PCNX4, PCSK6, PCTP, PDCD4, PDE12, PDE4DIP, PDE7A, PDGFB, PDHX, PDPR, PDS5A, PDZD2, PEDS1-UBE2V1, PEG10, PEX1, PEX11B, PEX13, PEX19, PFKFB2, PFKFB3, PFKL, PFN1, PGM2L1, PGRMC1, PGS1, PHACTR4, PHB2, PHF10, PHF12, PHF19, PHF21A, PHKA1, PHLDA3, PHLDB2, PHLPP1, PI4KB, PIAS1, PICALM, PIEZO2, PIGM, PIGT, PIK3C2B, PIK3IP1, PIP4K2C, PITPNM3, PKD1, PKN2, PLAG1, PLAGL1, PLAGL2, PLBD2, PLCB3, PLCB4, PLCG1, PLCXD1, PLD3, PLEC, PLEKHA1, PLEKHA8, PLEKHM2, PLEKHO1, PLK2, PLOD2, PLXNA1, PLXNC1, PLXND1, PM20D2, PMAIP1, PMP22, PMPCB, PNKD, PNMA2, PNPO, PODXL2, POFUT4, POGK, POLL, POLQ, POLR2A, POLR2D, POLR2G, POLR3A, POLR3D, POM121, POM121C, POMT2, PON2, POPDC1, POSTN, POU2F1, PPIF, PPP1CA, PPP1R12A, PPP1R15B, PPP1R3D, PPP2CA, PPP2R5A, PPP2R5D, PPP4C, PPT2, PRDM1, PRDM2, PRDM4, PRDM5, PREB, PREP, PREX1, PRKAA1, PRKAB2, PRKAG1, PRKAR2A, PRKCSH, PRKD2, PRKDC, PRLR, PRMT2IP, PROSER3, PRPF31, PRPF38B, PRPF8, PRR14L, PRR3, PRRC2A, PRRC2B, PRRC2C, PRTG, PSAT1, PSMA2, PSMA4, PSMB3, PSMD11, PSMD12, PTCHD1, PTGES2, PTGES3, PTGS2, PTK2, PTPN14, PTPN4, PTPN6, PTPRJ, PTPRU, PUM2, PURA, PUS1, PVR, PWWP2A, PXDN, PXT1, PYGO1, PYGO2, QNG1, QSER1, RAB11A, RAB11FIP2, RAB21, RAB3GAP2, RAB3IP, RAB40C, RAB4A, RABEP1, RAC1, RAD54B, RAD54L2, RAE1, RALY, RANBP2, RAP1GDS1, RAP2C, RAPGEF2, RARG, RASSF8, RB1, RB1CC1, RBBP5, RBBP9, RBL2, RBM10, RBM11, RBM19, RBM28, RBMS1, RBMS2, RBMX, RBPJ, RBPMS, RBSN, RC3H2, RCSD1, RDX, REST, REV3L, REXO1, RFC5, RFK, RFTN1, RFX7, RGL2, RGMB, RGS16, RGS17, RGS3, RHNO1, RHOBTB3, RHOF, RHOV, RIC1, RICTOR, RIIAD1, RIMKLA, RIMOC1, RIOK2, RIOK3, RIOX1, RIPK2, RLF, RLIG1, RNASEH2B, RNF111, RNF152, RNF167, RNF217, RNF25, RNF41, RNF43, RNF44, RNF6, RNFT1, RNGTT, RNMT, RO60, ROGDI, RPAP1, RPF1, RPL12, RPL22L1, RPLP1, RPN2, RPRD2, RPS29, RPS6KA3, RPS6KA5, RPS6KB2, RPUSD3, RRAGA, RRM2, RSBN1L, RSPRY1, RTKN, RTL10, RTRAF, RTTN, RUFY3, S100PBP, S1PR1, SACS, SALL3, SALL4, SAMD10, SAMD4B, SAMD5, SAP18, SARAF, SARS2, SART3, SBF1, SBK1, SBNO1, SCAF4, SCAMP3, SCD, SCYL1, SEC14L1, SEC16A, SEC24A, SEC24C, SEC63, SECISBP2, SECISBP2L, SEL1L, SEMA4C, SENP1, SENP5, SERINC3, SERINC5, SERP1, SERPINA3, SERPINH1, SERTAD2, SESN1, SESN2, SESTD1, SETD1A, SETD1B, SF3A2, SF3B1, SF3B2, SF3B4, SF3B5, SFSWAP, SFT2D1, SH2B1, SH3GLB1, SH3TC1, SHKBP1, SHLD2, SHLD3, SHMT2, SHOC2, SIGMAR1, SIK1, SIKE1, SIM2, SIMC1, SIN3A, SIN3B, SKI, SKIL, SKP2, SLC11A2, SLC12A7, SLC15A4, SLC16A10, SLC16A14, SLC16A3, SLC17A5, SLC19A2, SLC1A4, SLC25A10, SLC25A13, SLC25A25, SLC25A3, SLC25A39, SLC27A4, SLC29A1, SLC2A1, SLC30A3, SLC30A7, SLC31A1, SLC35D2, SLC35E3, SLC35F6, SLC37A3, SLC37A4, SLC38A2, SLC38A7, SLC41A2, SLC43A3, SLC4A2, SLC4A5, SLC4A7, SLC52A3, SLC5A6, SLC61A1, SLC66A1, SLC6A8, SLC6A9, SLC71A1, SLC7A6, SLC9A6, SLCO5A1, SMAD5, SMAD7, SMAGP, SMAP1, SMARCAD1, SMARCB1, SMARCC1, SMARCD1, SMC1A, SMC4, SMCR8, SMG1, SMG9, SMIM13, SMIM15, SMIM3, SMUG1, SNAP23, SNRNP200, SNRPA, SNRPC, SNU13, SNX16, SNX24, SNX25, SNX30, SOBP, SOCS3, SOCS7, SOD2, SON, SOX5, SP1, SP2, SP3, SP4, SPATA2, SPCS3, SPECC1, SPINDOC, SPINT1, SPOUT1, SPRYD4, SPTBN2, SPTY2D1, SRCAP, SREK1, SRF, SRGN, SRM, SRRD, SRRM2, SRSF1, SRSF10, SSH2, SSX2IP, ST3GAL6, STAMBP, STARD13, STARD4, STAT3, STC2, STIM2, STING1, STK24, STK4, STK40, STOX2, STX3, SUB1, SUCO, SUPT4H1, SUPT6H, SURF4, SYNCRIP, SYNJ2, SYNM, SYT16, SYT7, SZT2, TAB2, TAB3, TACC3, TADA1, TAF5L, TAFA2, TALDO1, TAOK1, TAP1, TAPBP, TASOR, TBC1D12, TBC1D25, TBC1D9, TBK1, TBPL1, TBX3, TCF20, TCF7L2, TDP1, TEAD1, TENT2, TEPSIN, TERF2, TET2, TET3, TEX2, TFAP2A, TFIP11, TFRC, TGFBR1, TGFBR2, TGFBR3, TGIF1, TGOLN2, THAP2, THBS1, THEM6, THG1L, THOC5, THRA, TIA1, TK1, TLCD1, TLN1, TLR4, TM7SF2, TMBIM6, TMED4, TMED5, TMEM101, TMEM106A, TMEM132B, TMEM138, TMEM167A, TMEM178B, TMEM185B, TMEM201, TMEM229B, TMEM243, TMEM267, TMEM38A, TMEM60, TMEM63A, TMPO, TMPPE, TMPRSS2, TMTC3, TNFAIP1, TNFRSF11A, TNFSF10, TNFSF9, TNKS2, TNPO3, TNRC18, TNRC6A, TNRC6B, TOMM20, TOP2A, TOR1A, TOR1AIP2, TP53, TP53BP1, TP53INP1, TPP2, TPR, TPT1, TRAK1, TRAPPC1, TRIB1, TRIB3, TRIM25, TRIM27, TRIM28, TRIM32, TRIM41, TRIM65, TRIM71, TRIO, TRMT112, TRMT1L, TRRAP, TSC1, TSC22D1, TSC22D2, TSC22D3, TSC22D4, TSEN34, TSPAN14, TSPAN3, TSPYL1, TSPYL4, TSR1, TSSC4, TTC17, TTI1, TTLL11, TTLL4, TTLL9, TUBG1, TUBGCP3, TUSC2, TXNDC11, TYK2, U2SURP, UAP1, UBAP2, UBASH3B, UBE2D3, UBE2G2, UBE2I, UBE2J1, UBE2K, UBE2W, UBE3B, UBE3C, UBE4B, UBIAD1, UBN2, UBOX5, UBQLN1, UBR1, UBR2, UBXN8, UHMK1, ULK3, UNG, UQCR10, UQCRH, URB1, URM1, USO1, USP1, USP10, USP12, USP21, USP22, USP24, USP32, USP42, USP47, USP9X, UTP11, UTP25, UTRN, UTY, VAMP3, VAPA, VAV2, VAV3, VCAM1, VCAN, VCF1, VCPIP1, VEZF1, VEZT, VGLL3, VPS13C, VPS25, VPS33A, VPS36, VPS37B, VPS4A, VPS53, VPS54, VRK1, WAC, WASF2, WASL, WBP11, WDR11, WDR24, WDR37, WDR41, WDR48, WDR6, WDR81, WEE1, WIPI1, WNT9A, WSB1, XK, XKR7, XPNPEP1, XPO1, XPO6, XPO7, XPOT, XPR1, XRCC1, XRN1, XYLT2, YAF2, YAP1, YIPF1, YIPF5, YLPM1, YME1L1, YOD1, YTHDC2, YTHDF1, YTHDF3, YWHAE, YWHAG, YWHAZ, YY1, ZBED4, ZBTB10, ZBTB26, ZBTB32, ZBTB34, ZBTB37, ZBTB39, ZBTB41, ZBTB44, ZBTB5, ZBTB7B, ZC3HAV1, ZCCHC14, ZCCHC2, ZCCHC3, ZCCHC9, ZDHHC12, ZDHHC23, ZDHHC3, ZDHHC6, ZFHX2, ZFHX3, ZFHX4, ZFP36, ZFP36L1, ZFP92, ZFR, ZFYVE26, ZHX1-C8orf76, ZMYND8, ZNF107, ZNF12, ZNF121, ZNF141, ZNF142, ZNF146, ZNF17, ZNF195, ZNF200, ZNF217, ZNF25, ZNF256, ZNF260, ZNF264, ZNF267, ZNF280B, ZNF281, ZNF33A, ZNF343, ZNF385A, ZNF414, ZNF443, ZNF449, ZNF451, ZNF510, ZNF512B, ZNF516, ZNF532, ZNF551, ZNF566, ZNF567, ZNF57, ZNF585A, ZNF585B, ZNF587, ZNF589, ZNF621, ZNF622, ZNF644, ZNF678, ZNF689, ZNF691, ZNF695, ZNF710, ZNF768, ZNF792, ZNF805, ZNF852, ZNRF3, ZSCAN22, ZSCAN9, ZSWIM6, ZSWIM8
Column: oncotarget-08-96154-s004.xls-Targets-HG-IEN_vs_LG-IEN-Unnamed_21
Caption: were related to ‘microRNAs in cancer’, ‘proteoglycans in cancer’, ‘hepatitis B’ and ‘cell cycle’ (**Supplementary Table 4**)

Genes (1151): AAR2, ABCC5, ABCF2, ABHD12, ACSL3, ACTA2, ACTB, ACTG1, ACTN4, ADAMTS1, ADAMTS5, ADAR, ADCK1, ADCY6, ADGRG6, ADH5, ADIPOR2, ADISSP, ADM5, AEN, AFDN, AFF1, AGAP3, AGBL5, AGK, AHNAK, AHRR, AK2, AKAP12, AKAP13, ALDH16A1, ALDOC, ALG10B, ALG14, ALG3, ALPI, AMER1, AMMECR1L, AMOTL2, ANKRD17, ANKRD52, ANO6, ANPEP, ANXA11, AP1S1, AP3M1, APBB3, APH1A, APOBEC3C, APOOL, AQP3, ARF3, ARFGAP2, ARFGEF3, ARHGAP1, ARHGAP21, ARHGAP32, ARHGDIA, ARHGEF2, ARID1A, ARID5B, ARIH2, ARL10, ARL4C, ARL5B, ARL6IP1, ARNT, ARPC5, ARPP19, ARRB2, ARSB, ASH1L, ASIC1, ASPH, ASXL2, ATAT1, ATF5, ATF7, ATG16L1, ATG9A, ATL2, ATN1, ATP13A2, ATP2B4, ATP5F1B, ATP5MF, ATP5MJ, ATP6AP1, ATP6V1E1, ATRAID, ATXN1, AXL, B4GALT1, B4GALT3, BAG3, BAZ2A, BBC3, BCAT1, BCCIP, BCL2L11, BCL2L2, BCL3, BCL7B, BCL9L, BCLAF1, BCORL1, BHLHE40, BLCAP, BLOC1S6, BRMS1, BSCL2, BSDC1, BTBD3, BTG2, C12orf57, C14orf119, C19orf25, C1QTNF6, C1orf198, C3, C3orf38, C5orf22, CALM1, CALM3, CALR, CANX, CARM1, CASP8, CAST, CASTOR1, CBLL1, CBX2, CBX5, CBX6, CCDC6, CCDC85A, CCDC91, CCND1, CCND2, CCNF, CCNI, CCNL2, CCNT2, CCT3, CCT5, CD180, CD276, CD2BP2, CD44, CD70, CD81, CDC25B, CDC42BPA, CDC42SE1, CDC50A, CDC73, CDCA4, CDCA7, CDH2, CDIPT, CDK12, CDK16, CDKN1A, CDKN2A, CEACAM6, CEBPB, CELF1, CELSR1, CELSR2, CELSR3, CEP350, CEP44, CERS2, CERT1, CHD2, CHD8, CHMP6, CHPF, CITED4, CLASP1, CLCN5, CLDN15, CLEC5A, CLK3, CLPTM1, CLSPN, CLSTN1, CNBP, CNN3, CNOT1, CNOT6, COG3, COL12A1, COL1A1, COL4A2, COL9A3, COPB1, COPS2, COPS3, COPS7A, COPS7B, COPZ1, COQ6, CORO1C, CPEB4, CPSF4, CRBN, CREB1, CREB3L2, CRIM1, CRKL, CRTC2, CSDE1, CSNK1A1, CSNK1E, CSTB, CTPS2, CUEDC1, CUX1, CXXC5, CYRIB, DAB2, DAG1, DAZAP1, DCAF12, DCAF7, DCK, DDIT4, DDOST, DDX17, DDX21, DDX24, DDX54, DDX6, DEGS1, DENND4B, DERL1, DERL3, DIAPH1, DIP2A, DIPK1B, DLGAP4, DLX5, DMWD, DNAAF8, DOCK7, DOHH, DOLK, DOT1L, DPM2, DPP3, DPYSL5, DRAP1, DST, DUS2, DUSP10, DUSP2, DVL3, DYNC1H1, E2F3, E2F4, ECPAS, EDARADD, EDC3, EEF2, EEIG1, EFCAB14, EGLN2, EGR1, EHD2, EIF1, EIF2D, EIF3H, EIF4EBP2, EIF4G1, EIF4G2, EIF5AL1, ELK4, EMC10, EMC8, EMP1, EMP2, EMP3, ENAH, ENC1, ENO1, ENTREP3, EP300, EP400, EPB41, EPB41L1, EPHB4, EPM2AIP1, EPN1, ERCC6, ERF, ERRFI1, ESRP2, ETS1, ETV6, EXOC5, EXOC8, EXOSC10, EZHIP, FAAH, FADD, FADS1, FAM110B, FAM120A, FAM131A, FAM149B1, FAM20C, FAM217B, FAM219A, FAM222B, FAM53C, FASN, FASTK, FBRS, FBXL19, FBXO46, FBXO5, FGF5, FGFR3, FHOD1, FKBP4, FLNB, FLOT2, FN1, FOSB, FOXM1, FOXQ1, FOXRED2, FSCN1, FSTL1, FTSJ1, FUBP3, FURIN, FYCO1, FZD3, G6PC3, GABBR1, GALNT2, GAPDH, GAPVD1, GATAD2B, GCHFR, GCLC, GDF11, GET3, GFOD1, GGA3, GIGYF1, GIT1, GLCE, GLI4, GLRX3, GLUL, GLYR1, GM2A, GMPS, GNAS, GNG12, GNL2, GNS, GOLPH3, GORASP2, GPAT4, GPC4, GPR137, GPSM1, GPSM3, GRB2, GRHPR, GRN, GSS, GTF2F1, GTF3C1, GTPBP1, GTPBP2, GYS1, H1-2, H1-4, H2BC12, H2BC18, H2BC21, H3-3B, HACD1, HAND1, HASPIN, HBS1L, HCCS, HCFC1, HDAC2, HDGF, HECA, HECTD3, HES4, HEXIM1, HIPK1, HIPK2, HIPK3, HIVEP1, HLA-A, HLA-DMB, HM13, HMGCR, HMOX1, HNRNPA2B1, HNRNPC, HNRNPU, HNRNPUL1, HOXA7, HOXB8, HS1BP3, HSPB7, HSPG2, HYOU1, ICAM5, ICMT, ICOSLG, IFNAR2, IFT57, IGDCC4, IGF1R, IGF2, IGF2BP1, IGFBP4, IL1R1, IL2RB, IMPDH1, INO80E, INPP4A, INPPL1, INTS15, INTS3, IP6K2, IPO9, IQGAP3, IRF2BP1, IRS4, IST1, ITGA5, ITPRIP, IVNS1ABP, JADE2, JPH1, JUND, KANSL1, KANSL3, KARS1, KAT6A, KCNK4, KCTD15, KCTD2, KDELR1, KDM2A, KDM5C, KDM6B, KHDC1, KHNYN, KHSRP, KIAA1549, KIF18B, KIF1A, KIF5C, KIRREL1, KLF6, KLHDC10, KLHL12, KLHL15, KLHL21, KLHL24, KLHL3, KMT2A, KMT2D, KMT5A, KPNA1, KPNA6, LARP1, LASP1, LDB1, LEF1, LENG8, LETMD1, LGR4, LHX2, LMNB2, LMO7, LNPEP, LONRF2, LPCAT4, LPP, LRCH4, LRFN4, LRP1, LRRC47, LRRC58, LSM14B, LTAP1, LY6G5B, LYPLA1, LZTS2, MAFF, MAFG, MAN1B1, MAP1B, MAP2K5, MAP3K2, MAP3K21, MAP3K7, MAP3K9, MAP4, MAP7D1, MAPK3, MAPK7, MAPK8IP2, MAPKAPK2, MAPKBP1, MARK2, MATR3, MAVS, MAX, MAZ, MBD6, MCM2, MCM5, MDC1, MDH1, MDH2, MDM4, MED10, MED13L, MED16, MED20, MED28, MEF2D, MEPCE, METTL26, MFAP3, MFGE8, MFN2, MFSD12, MGA, MGAT1, MGAT4B, MICALL1, MICB, MID1IP1, MIDEAS, MIEF1, MIER2, MINDY4, MINK1, MKNK2, MKRN1, MLF2, MLXIP, MMP2, MNT, MON1B, MOV10, MPHOSPH9, MPP1, MRPL34, MRPL37, MRPL42, MRPL52, MRRF, MSL1, MT-ATP6, MT-CO1, MT-CO3, MT-ND5, MTA1, MTA2, MTCH2, MTMR3, MTPN, MTSS2, MTURN, MYADM, MYBL2, MYC, MYCBP2, MYDGF, MYG1, MYL12B, MYOF, NAA11, NABP2, NACC1, NAMPT, NAP1L1, NCALD, NCAPD2, NCEH1, NCOA3, NCOA5, NCOR2, NDE1, NDRG1, NDST2, NDUFA13, NDUFS1, NECAP1, NEDD4L, NF2, NFAT5, NFE2L1, NFE2L2, NFIB, NFIC, NFKB2, NFKBIZ, NGLY1, NHERF1, NIBAN2, NIPBL, NKD2, NKX3-2, NLGN2, NLRC5, NMD3, NME2, NMNAT1, NMT1, NOD1, NOL4, NOL6, NOLC1, NOP9, NOS1AP, NOTCH3, NOXA1, NPB, NPLOC4, NPTX1, NPTXR, NR1H2, NR3C1, NRARP, NRP1, NSD1, NSD3, NSF, NSRP1, NUBPL, NUCKS1, NUFIP2, NUP205, NUP210, NUP58, NUTM1, OCRL, OLFM1, OLIG2, OLR1, OPA1, ORAI1, ORAI3, ORMDL3, OSBP2, OTUB1, OXA1L, P3H4, P4HB, PA2G4, PABPC1, PABPN1, PAFAH1B1, PAICS, PAK1, PALLD, PALS1, PATZ1, PAX2, PBXIP1, PCBP1, PCBP2, PCDHAC2, PCGF5, PCNX3, PCSK9, PDAP1, PDE3A, PDE4D, PDE6D, PDIK1L, PDPK1, PEDS1-UBE2V1, PEG10, PEX19, PFKP, PHACTR4, PHAF1, PHC3, PHF10, PHF19, PHF2, PHGDH, PHTF1, PI4KB, PIAS1, PIH1D1, PIK3C2B, PIM3, PIP5K1C, PKM, PKMYT1, PKN1, PLAA, PLAGL1, PLCB1, PLEC, PLEKHA2, PLS3, PLXNA3, PLXND1, PMP22, PMPCA, PNKD, PNRC1, PODXL, PODXL2, POGZ, POLA1, POLE3, POLR1G, POLR2A, POLR2B, POLR2E, POLR2H, POLR3E, POLR3H, POU2F2, PPARGC1B, PPDPF, PPIA, PPP1R10, PPP3R1, PRDM1, PREPL, PRKACA, PRKAR1A, PRKAR2A, PRKDC, PRMT1, PRMT2IP, PRMT6, PRPF19, PRPF3, PRPF38B, PRR12, PRR14L, PRRC2A, PSAP, PSMA7, PSMB10, PSMD6, PTAR1, PTEN, PTGES2, PTMA, PTMS, PTOV1, PTPRF, PTTG1, PUM1, PURB, PXT1, QSER1, RAB11FIP5, RAB13, RAB18, RAB23, RAB34, RAB40C, RAB5B, RAB6A, RAB7A, RABAC1, RABGAP1, RAD18, RAD23B, RAE1, RAF1, RANBP3, RAP1A, RAP1GDS1, RAPH1, RARA, RARG, RAVER1, RBM22, RBM28, RBM38, RBM39, RC3H1, RC3H2, RCE1, RCOR3, REEP1, REEP3, REPIN1, REPS1, RER1, RERE, REXO1, RFFL, RFLNA, RFNG, RGL1, RGMB, RGP1, RGPD1, RGPD2, RHOB, RHOG, RIC1, RIC8A, RICTOR, RMND5A, RNASEK, RNF10, RNF139, RNF169, RNF187, RNF26, RNH1, RNPS1, RO60, RORB, RPL10, RPL13, RPL13A, RPL18A, RPL23A, RPL36, RPN1, RPRD2, RPS10, RPS15A, RPS2, RPS4X, RPS9, RPUSD1, RTL6, RTL8C, RTN4RL2, RUNX1, S1PR3, SACK1H, SALL1, SAMD10, SAMD5, SAR1B, SARM1, SCAF11, SCAF4, SCAMP1, SCAMP2, SCAMP3, SCAMP5, SCAND3, SCD, SEC31A, SEH1L, SELENON, SERPINE2, SERPINH1, SESN2, SESTD1, SET, SETD1A, SETD7, SF1, SF3A1, SF3A2, SF3B2, SF3B3, SH3BP4, SH3GLB2, SH3PXD2A, SHC1, SHISA8, SIGLEC1, SIKE1, SIMC1, SIRT2, SLAMF7, SLC11A2, SLC16A1, SLC1A5, SLC23A2, SLC29A3, SLC29A4, SLC2A4RG, SLC30A7, SLC35B2, SLC35E1, SLC39A1, SLC41A1, SLC45A4, SLC48A1, SLC52A2, SLC6A6, SLC6A8, SLC6A9, SLC7A2, SLC7A5, SLC7A6, SLC9A1, SLIT2, SMAD2, SMAD7, SMARCC2, SMARCD1, SMC1A, SMG1, SMG6, SMG7, SMOX, SMPD4, SNRPC, SNX27, SNX8, SOD2, SOS1, SOX11, SP1, SPATA2, SPATS2, SPEN, SPTAN1, SPTBN1, SQSTM1, SRC, SRCAP, SREBF2, SRF, SRM, SRP54, SRRM2, SRSF11, SRSF6, SS18L2, SSR1, ST3GAL1, ST7, STAMBP, STARD10, STARD3NL, STARD4, STING1, STK35, STK4, STOX2, STRIP2, SUFU, SUMO3, SURF4, SUSD6, SVEP1, SWAP70, SYNRG, SYS1, TACC1, TAF1C, TAF4, TAGLN, TAOK2, TATDN2, TBC1D13, TBC1D16, TBC1D24, TBKBP1, TDRKH, TEAD1, TERF2IP, TESK1, TET2, TET3, TEX2, TGFB1I1, TGIF1, TGOLN2, THRAP3, TIAL1, TICRR, TIMM10B, TIMM13, TIMP3, TLE3, TLN1, TLNRD1, TMBIM6, TMC8, TMED5, TMED9, TMEM127, TMEM165, TMEM167B, TMEM170A, TMEM209, TMEM41A, TMEM79, TMEM80, TMUB1, TNFAIP3, TNFRSF10D, TNKS2, TNRC6A, TOMM70, TOR1A, TOR2A, TPGS2, TPI1, TPM2, TPM3, TRABD, TRAF4, TRAF7, TRAK2, TRAM2, TRAPPC14, TRIB1, TRIB3, TRIM28, TRIM3, TRIM33, TRIM41, TRIOBP, TRMT2A, TRMT9B, TRPS1, TRUB2, TSC22D3, TSC22D4, TSKU, TSLIG3A, TSPAN14, TSPAN3, TSPAN7, TSPYL6, TTC27, TTLL12, TTLL4, TTYH1, TUB, TUBB, TUBGCP6, TULP3, TXNIP, TXNL4A, U2AF2, UBA1, UBA52, UBAP1, UBAP2L, UBE2D3, UBE2L3, UBE2Q1, UBE3B, UBFD1, UBN2, UBR2, UBR5, UBXN4, UCHL1, UFL1, UHMK1, ULK1, UNC79, USP11, USP31, USP39, USP6, UXS1, VAC14, VAPB, VASH1, VEZF1, VGF, VGLL3, VGLL4, VOPP1, VPS29, VPS39, VPS52, VPS72, WASF2, WBP11, WBP1L, WBP2, WDR11, WDR26, WDR3, WDR5, WDR6, WDR73, WDR81, WDR93, WNT10B, XBP1, XPO1, YARS1, YIPF2, YIPF3, YWHAE, YWHAZ, ZBED1, ZBTB34, ZBTB38, ZBTB4, ZBTB7A, ZC3HAV1, ZDHHC12, ZDHHC18, ZDHHC20, ZDHHC6, ZFAND3, ZFHX2, ZFHX3, ZFP36, ZFP36L1, ZFP36L2, ZFP91, ZFPL1, ZFR, ZNF175, ZNF212, ZNF320, ZNF385A, ZNF428, ZNF514, ZNF516, ZNF580, ZNF592, ZNF646, ZNF655, ZNF664, ZNF692, ZNF703, ZNF716, ZNF740, ZNF768, ZSCAN22, ZXDB, ZXDC, ZYX
Column: oncotarget-08-96154-s004.xls-Targets-HG-IEN_vs_LG-IEN-Unnamed_22
Caption: were related to ‘microRNAs in cancer’, ‘proteoglycans in cancer’, ‘hepatitis B’ and ‘cell cycle’ (**Supplementary Table 4**)

Genes (173): ABL2, ACKR3, ADAM9, ADCY9, AGO1, AGPAT3, AKT1, ANKRD13B, APEX1, ARHGAP24, C5orf47, CAMSAP1, CAPN1, CCNE1, CCNE2, CCT6A, CDC42BPA, CDK9, CENPB, CHST1, CHST6, CLK2, CRK, CRTAP, CSK, CSNK1A1, CSTB, CTBP2, CTNNB1, CXCL12, CYB5A, DICER1, DLC1, DMXL2, DNAJC7, DNMT1, DOCK4, DTD1, DYRK1B, E2F1, E2F3, EFHD2, EGFL7, EIF5A, EMP3, EMX2, ETS1, ETS2, FA2H, FAM193A, FARP1, FBN1, FBXO33, FBXW11, GAK, GDI2, GNA13, GRIA3, GTF2H3, H2BC5, HDAC8, HECTD1, HERPUD1, HMCN2, HOOK3, HOXA5, HOXA9, HPCAL1, HSPA1B, HSPE1, IGF2BP1, IGFBP2, IL6ST, IPO13, IPO5, IRS1, IRS2, ITGA6, JAG1, KDM6A, KLC1, KRAS, LARP6, LDHA, LNPK, MAPK1, MAPK8IP3, MAST4, MBNL1, MCL1, MERTK, MIB2, MICAL2, MMP7, MRPL10, MSANTD2, NAE1, NAXD, NDN, NF1, NOP16, NRDC, PABPC4, PAFAH1B1, PDE4DIP, PEX5, PGR, PIK3CA, PIK3CD, PIK3R2, PITPNC1, PLK2, PLXNB2, PMM1, POLQ, PROCR, PTPN7, RAD54L2, RAI14, RAN, RAP2B, RBMX, RGS3, RNF217, RNF4, RPL27A, RPS13, RPS8, RXRA, SDC2, SERPINA1, SGK1, SH3BP4, SIPA1L1, SLC16A7, SLC1A5, SLC29A2, SLC45A3, SLC7A5, SLK, SNTA1, SOX2, SPP1, SPRED1, SQSTM1, SRRT, STK11, SUCLG1, SYDE1, SYNM, TAB3, TAF4, TARS1, TEK, THAP6, TNFRSF10B, TOM1, TRAF7, TRPC4AP, TSPAN3, TWF1, UBE2K, UHRF1, USP48, VCAM1, VEGFA, VPS53, ZGPAT, ZHX3, ZNF106, ZNF134, ZNF653, ZSCAN9
Column: oncotarget-08-96154-s004.xls-Targets-HG-IEN_vs_NM-Target_genes_for_miRNAs_differentially_expressed_between_HG-IEN_and_normal_mucosa
Caption: were related to ‘microRNAs in cancer’, ‘proteoglycans in cancer’, ‘hepatitis B’ and ‘cell cycle’ (**Supplementary Table 4**)

Paper: PMC5707088 (part 10 of 17)
